Source: Rummagene, which extracts columns of genes from supplementary tables. Genes are given as human symbols even where the study used another organism, and not in the table's order.

Genes (520): FLNB, UBC, DDX60, TUBA4A, SLPI, DEPDC1, TOP2A, TPX2, MUC16, SERPINB5, CENPA, SPATS2L, NEFL, CCNF, MT-ND2, B2M, IFITM3, TSPAN1, BIRC5, TYMS, C6orf132, TAGLN2, ENAH, MSH6, SAR1A, TMSB10, S100A4, RPL23, UNG, CLSPN, KIF23, SDC4, AXL, TUBB4B, MAP3K8, PODXL, PLPP2, MMP28, LGALSL, IFIT1, ALPG, MINDY2, EEF1D, H2AX, CHD4, UPK3BL1, AMIGO2, PLAUR, CDK1, S100A6, SPEN, PMEPA1, THBS1, PSMB9, JUN, ITGA2, MKI67, RHOBTB3, ZNFX1, S100A9, SERPINB2, UBE2L6, TUBA1B, GPRC5A, RPS11, SERPINH1, TRIM31, H1-3, KIF20B, NRARP, MT-CO1, RND3, PNPLA2, RAB11FIP1, HSPA8, PHF19, PRSS23, KRT8, TPR, WFDC2, HP1BP3, ISG20, KIF18A, DST, CAMK2N1, TNFAIP2, TMEM265, FST, GLUL, TPI1, KIF11, OAS1, MT-CO3, TPM4, MARCKS, CLDN7, CALM2, ADGRF1, FOS, B4GALT4, EPS8L1, CDC20, CD9, CDH1, TXNIP, IER2, USP18, TMBIM1, ARTN, MCM10, CTSD, IL1RN, PALM2AKAP2, SYNE2, METRNL, CKAP2, WDR76, AHNAK, SLCO3A1, DCBLD2, RFC1, KIF20A, TTK, HSPH1, CCDC80, EIF4A2, PLS3, H1-1, GSN, SMC1A, KRT17, AKR1C3, KNSTRN, ARHGAP11A, LAMA3, HELLS, LRRC8A, HNRNPU, RBBP8, TAF1D, IL7R, HERC6, DSP, ODC1, IRF1, MYH9, NUSAP1, KRT4, MACF1, SQSTM1, JPT1, OCLN, CD24, CLDN4, TACC3, ZC3HAV1, E2F1, MT2A, CLMN, HERC5, CCND1, AKR1C2, KLF4, H2AC20, SNAI2, RPS20, LXN, GPSM2, NPC2, IFI16, BUB1, PRC1, CEP55, SPTAN1, IFIT2, GPX2, ARL6IP1, NCAPD2, SAMHD1, CDCA7, FXYD3, BICDL2, SERPINB13, FOSB, CDKN3, ZFP36L2, SLFN5, RSAD2, SP100, PHLDA2, TACSTD2, TRIM16, TRIM59, CDH2, PSAT1, TMEM205, AURKA, C3, TMOD3, MXD1, TGFBI, AKAP13, CDCA8, CCNB2, HJURP, S100A14, THBD, TGM1, RDX, CKS2, SLK, CLTRN, SAMD9, CRABP2, RNF26, ASS1, SLURP2, RIGI, SLC71A1, CYB5R1, WDR43, ARSI, MUC1, KRT19, PARP9, DIAPH3, CKAP4, CCNA2, IFIT3, S100P, EPSTI1, CCNE2, DUT, EIF5, PLK1, CDCA2, PDGFA, FGF2, GOLGB1, OAS2, IGFBP6, MYO6, MT-CO2, SERPINB1, SOX9, ANP32E, NEK2, NCF2, DSC3, KIF14, H1-2, FMR1, PLAAT2, MT-ND5, SMC5, CEBPB, GINS2, EGR1, RPL27A, H1-0, DHX58, CCDC85B, SFPQ, ALPP, ANLN, H1-5, MYOF, KRT18, CALD1, APCDD1, H1-4, CLTB, MAP4K4, TMPRSS4, UBE2S, GOLGA4, MT-ND6, PRR15, ISG15, FGFBP1, HTATIP2, DDIT4, RPS17, EGFR, TNFSF10, ADIRF, LGALS3, DAPP1, CENPF, H4C3, PCGF5, STMN1, SNCG, CAST, GALNT5, LMO7, ST14, NET1, NFAT5, ZNF704, PDLIM7, NFIA, IVL, MYO1B, LDLR, RAB25, EMP1, VCL, AHCTF1, CLMB, TJP1, AREG, EZR, GBP4, MT-ND3, DTL, KRT15, CDR2L, CRACR2B, SOX4, CLDN1, SCD, CEACAM5, KRT6A, CKS1B, F3, FTH1, AVPI1, HES1, DDX60L, HMGB3, LSR, COL17A1, LCN2, NDC80, ARL4C, KPNA2, SCGB1A1, BUB1B, TRIP11, FNDC3B, SMS, SYTL2, SERPINE1, CLIP1, ID1, LIMA1, PLSCR1, SRM, TOB1, KRT7, WARS1, MSN, CAV1, SAT1, BEX3, IFI44, RPL8, MALL, MT1X, CDC25B, FYB1, CYSTM1, GAPDH, H1-10, DGKH, TEAD1, SAMD9L, DLGAP5, CLINT1, TUBB, EIF4EBP1, ITPRIPL2, CDKN2C, MT-CYB, ITGA6, NUCLEOLIN, POLR2J3, MYBL2, BTG1, SAA2, MYH14, UBE2C, NUF2, MDK, HPGD, AQP3, CCN3, PCNA, CENPE, SPAG9, SPTBN1, IFIH1, CTNNAL1, PRRG4, RBBP6, CKAP5, RRM2, CAVIN1, KDM5B, DYNLL1, PRR11, MCM6, PIF1, CITED4, CEP350, S100A16, SAPCD2, KNL1, PLAAT4, MT-ATP6, PSMB10, CYBA, B4GALT5, RIOK3, PARP14, RACGAP1, ACTB, AURKB, PMAIP1, DBF4, DUOXA1, SPINT1, KRT16, RHOV, RAP2B, JUND, BTG2, ANKRD11, SMC4, PTTG1, KLK10, CYP1B1, HMMR, IRF6, NRG1, C12orf75, FOSL1, HNRNPA2B1, ALDH1A3, MARCKSL1, PAWR, FLNA, PHGR1, CXCL16, TRIM26, PCLAF, TUBA1C, ATAD2, RHOC, SGO2, GADD45A, MAB21L4, ELF3, BBLN, HMGB2, INCENP, KRT10, SMC2, SACK1D, KLK7, HMGCS1, IGFBP3, MT1E, BDP1, PTGS2, VSNL1, PTHLH, MT-ND4L, MUC4, OASL, DLG1, APOL6, CCNB1, SMARCA5, FNDC3A, KRT14, GATA3, MYC, ARHGAP29, JUNB, HSPB1, MACC1, KRT13, NR2F2, GTSE1, DSG3, HLA-B, MT-ND4, HSPA1A, SAA1, ASPM, KLF5, CDCA3, FXYD5, JUP, DKK1, KIF4A, OAS3, TM4SF1, EIF3A, EFEMP1, ECT2, FAM111B, SMOX, DDX3X, NECTIN4, DSC2, KIF2C, EIF4G1, HES4, KRT5, CDK6, PNP, CDKN2B, MT-ND1, TPM1, RB1CC1, PPL, PNRC1
Column: elife-68394-fig5-data1.xlsx-Clusters-Unnamed_6
Caption: Cell clustering in a UMAP plot (Figure 5—figure supplement 1D, **Figure 5—source data 1**)  Cluster markers identified in Parental HaCaT cells expressing non-targeting, strong or weak Drp1 shRNA

Genes (504): DDX21, SET, SPAG9, MT-CO3, NCOA3, TYMS, KIF4A, DHFR, DKK1, PBK, YPEL3, FXYD3, MT1X, TCOF1, HSP90AA1, H1-2, CDH2, GADD45A, FDPS, SERPINB2, CMPK2, AVPI1, CAV1, UBE2T, MCM10, HERC5, EIF4EBP1, AQP3, OAS1, CXCL1, MT2A, KIF2C, FOXM1, UBE2C, ITGB6, PHLDA1, NR3C1, RAB32, NUCLEOLIN, ELF3, PRSS23, KRT7, LIMA1, DCTPP1, SFPQ, AURKB, KNSTRN, PLK1, CCNF, CD74, CLSPN, WARS1, HMGN2, ACTN1, HLA-DRB1, HSPA5, DDX3X, AHNAK2, LMNB2, KRT14, KRT6A, NPM3, IFI6, SLC3A2, CEBPD, EIF4A2, CLINT1, MARCKSL1, H2AC20, ISG20, KRT18, TACC3, SAMD9, NFKBIA, KIF14, OAS3, DYNC2I2, TM4SF1, CCND1, RHOV, NOP56, ZWINT, WFDC2, CENPE, GLUL, CKS1B, UBE2S, DDX17, DAAM1, SNAI2, UNG, MT-ND3, PDCD4, CDCA2, SRPK2, DBF4, IFIH1, MARCKS, GSN, ZFP36L2, NME1, SRM, SDC4, TPM1, ARHGAP11A, RBBP8, JPT1, DDIT4, NRG1, KNL1, HERC6, PCNA, STIP1, KRT13, H1-1, C1orf116, ALDH3A1, KIF18A, GPX2, RRM1, PHF19, TOP2A, NEK2, OASL, PSAT1, CDC6, MMP7, FST, WDR43, CDKN1A, GPATCH4, MRPL12, SOX4, SLPI, DSC3, TNFSF10, GCSH, TPX2, HLA-B, BUB1B, NME2, LRRC75A, TOB1, NUCKS1, GBP1, RFC1, MTHFD2, CAV2, DIAPH3, SERPINB13, SLC7A5, ATP2B1, IFI16, ITGA6, BHLHE41, TNFAIP2, SQOR, EMP1, MIS18BP1, IGFBP3, SAA4, MT-ND6, NR1D1, H1-3, MT-ND1, RNF26, PRR11, HJURP, H1-4, OAS2, SAT1, CDCA8, CDT1, KDM5B, ADGRF1, SMC4, SERPINB1, KLF4, HERPUD1, DLGAP5, S100A6, SERPINB4, H2AC25, TTK, AGR2, HMGB1, PTHLH, JUN, CCT6A, FADS1, DTL, IFI27, ANLN, RAD21, XBP1, PTTG1, DUOXA1, TNFRSF12A, HP1BP3, CLTRN, CXCL3, MAD2L1, DNAJA1, CTNNAL1, CDC45, HMGB2, DEPDC1, CCDC85B, CCN1, KDM6A, SMC2, ZC3HAV1, B4GALT5, HMGCS1, CCNB1, ARL6IP1, IFIT3, S100A7, FGFBP1, MXD1, H4C3, MCM3, FYB1, MCM4, ACTB, COTL1, NDC80, MAP4K4, CDC20, SIX1, CENPA, ATAD2, DNMT1, GOLGB1, CYCS, PARP14, ID1, AKR1C3, CHEK2, CANX, EIF4G1, H1-10, ANP32E, MT-ND4, CYP1B1, MT-ATP6, PNN, DKC1, PLAAT4, SYNE2, H2AX, PI3, SAPCD2, HSPA8, KLF5, DSG3, GBP2, NFKBIZ, IFIT1, CHD4, HPGD, CHORDC1, HSP90AB1, RPL22L1, PMEPA1, SAA2, MYBL2, HSPH1, GINS2, FDFT1, PRC1, CDC25B, NCAPH, MYO1B, LCN2, TUBA1C, IARS1, KRT17, TMPRSS4, ASS1, ZNFX1, FOSB, IER2, FAM111B, SLURP2, SGK1, SH3KBP1, IFI44, TYMP, EGFR, FNDC3A, SMOX, GMNN, F3, NDE1, MT-ND2, TXNIP, HSPD1, HMGB3, CENPF, EFEMP1, PNO1, ODC1, FOSL1, KIF20A, MYOF, H3-3A, CCNA2, SPC25, CCL5, ALDH1A3, AURKA, AKR1C2, SOD2, PDP1, H2AZ1, IFIT2, SLFN5, NCAPG, FOS, AHNAK, PXK, TRIM31, KRT5, H1-5, KPNA2, RRM2, CDKN3, NUSAP1, H1-0, MX1, CKS2, G2E3, PA2G4, KIF23, CDC42EP1, RSAD2, RND3, EPRS1, JUND, CXCL8, THBS1, GPSM2, TGFBI, SACK1D, DUT, DYNLL1, GAS2L3, STMN1, CNTRL, SLBP, TRIM59, SAMD9L, MUC4, CFB, CITED2, CRIP1, CEP55, SHCBP1, HSPE1, IL7R, LYAR, ECT2, MT-ND5, PLAUR, RUVBL1, KIF11, UBALD2, KRT4, ZFP36L1, SERPINB3, SURF2, PODXL, RSL1D1, MT-CO2, PCLAF, KRT19, KRT15, IDI1, ZBTB43, TLE3, CKAP2L, PSMD1, CAMK2N1, FGF2, S100A8, TFPI2, SQSTM1, HES1, PRXL2A, POLR2J3, DSP, NCAPD2, HNRNPAB, INCENP, FLNA, GBP4, NCAPD3, CCL2, SPON2, C3, PAK1IP1, DDX60, HELLS, TUBB4B, RAD51AP1, OTUD1, PRR15, UBC, CDCA3, MT-CYB, TYSND1, TMPO, RACGAP1, TUBB, PLAT, FTH1, MT-CO1, EIF5B, ID2, MAL2, SLC71A1, RTP4, TARS1, HYLS1, KIF22, PDZK1IP1, SGO2, LMO4, BCL11A, MCM6, PSRC1, RPS6KC1, APOL6, TUBA1B, POLR1G, SCGB1A1, SCD, TUBA4A, SERBP1, GTSE1, ESCO2, MKI67, PMAIP1, JUNB, SMARCA5, INHBA, ZNF618, CLEC2B, PBX1, CKAP2, ADIRF, EPSTI1, SLC43A3, BIRC5, PIF1, KIF20B, S100A9, BTG2, FN1, HMMR, ASPM, CALM2, RIGI, IL1B, FEN1, CCNB2, MSH6, MYC, CKAP5, KRT8, PDGFA, BUB1, FBXO32, PNRC1, ANXA3, CLDN1, LMNB1, FBXO5, CEBPB, CRABP2, EZR, SAR1A, EGR1, RHOBTB3, SAA1, ISG15, ITGA2, BUB3, WDR76, RANBP1, IRF1, KLK10, IGFBP6, NUF2, PABPC1, SLCO3A1, RPL23, UPP1, CDK1, MCM7, DSC2, NOLC1, IRF6
Column: elife-68394-fig2-data1.xlsx-Clusters-Unnamed_6
Caption: candidate genes to mark each cluster (color coded arrows in Figure 2—figure supplement 1C, **Figure 2—source data 1**)  Cluster markers of Parental, TF-1 and TF-10 HaCaT cells

Paper: PMC8497058
